Paper: PMC11977241
Source: Rummagene, which extracts columns of genes from supplementary tables. Genes are given as human symbols even where the study used another organism, and not in the table's order.

Column: 41598_2025_Article_86935.nxml-Table_1-Gene
Genes (6): CYBRD1, GAPDH, HECW2, IGF2R, MARCKS, MMP9
